Paper: PMC9970719
Source: Rummagene, which extracts columns of genes from supplementary tables. Genes are given as human symbols even where the study used another organism, and not in the table's order.

Column: BMRI2023-8397111.nxml--Target_name
Caption: docked protein, to observe the interaction between the core targets and other active components (**Table 5**)  Docking_score (kcal/mol)AKT1IL-1βIL-6TNFTP53
Genes (5): TP53 AKT1 IL1B IL6 TNF
